Paper: PMC4470173
Gene lists read by software from the paper's tables and supplementary files (Rummagene). Names were converted to human gene symbols, whatever the organism studied; row order is not kept.

Column: jcm-03-01105.nxml--Gene_Involved
Caption: iPSCs have also been used in the modeling of some other genetic cardiac disorders (**Table 2**)  Examples of using iPSCs-derived cardiomyocytes for modeling genetic cardiomyopathiesKCNQ1KCNH2SCN5ACACNA1CRYR2CASQ2TNNT2DESMYH7FXN
Genes (10): CACNA1C, CASQ2, DES, FXN, KCNH2, KCNQ1, MYH7, RYR2, SCN5A, TNNT2
